Paper: PMC11596102
Gene lists read by software from the paper's tables and supplementary files (Rummagene). Names were converted to human gene symbols, whatever the organism studied; row order is not kept.

Column: microorganisms-12-02147.nxml-Table_1-Primers
Genes (10): CD14, CD36, TLR1, TLR2, TLR3, TLR4, TLR5, TLR6, TLR7, TLR8
